Paper: PMC4470036
Source: Rummagene, which extracts columns of genes from supplementary tables. Genes are given as human symbols even where the study used another organism, and not in the table's order.

Column: 12864_2015_1450_MOESM1_ESM.xls-Supp_Table_9-Unnamed_2
Genes (43): CBX1 CDC42EP2 ITIH4 BAD IQSEC1 SHQ1 ITGA3 ITIH3 C17orf75 SEMA3G CNOT1 SAC3D1 SAP30BP PTH1R PRPSAP2 BRMS1 ATG2A SLC22A13 AKAP10 SCN10A KPNB1 ASRGL1 IFT46 RARB SLC37A4 PSMD12 SF3B2 RPS6KB1 TMEM258 CACNA1D CAMP IL17RB SCN5A RBM7 PTRH2 C11orf24 CLP1 KAT5 SLC35B1 CCS ACVR2B CDKAL1 GID4

Column: 12864_2015_1450_MOESM1_ESM.xls-Supp_Table_9-Unnamed_3
Genes (45): PTH1R PSMD12 PRPSAP2 C11orf24 RARB SCN10A SLC37A4 C17orf75 CACNA1D IQSEC1 CDC42EP2 AKAP10 SAP30BP GID4 TMEM258 CNOT1 CAMP SCN5A ITIH4 SHQ1 ACVR2B ATG2A SLC35B1 SEMA3G KAT5 IFT46 RBM7 ITGA3 CDKAL1 RPS6KB1 IL17RB SF3B2 KPNB1 SLC22A13 CCS LBHD1 PTRH2 CLP1 BAD ITIH3 VPS51 ASRGL1 CBX1 BRMS1 SAC3D1

Column: 12864_2015_1450_MOESM1_ESM.xls-Supp_Table_9-Unnamed_14; 12864_2015_1450_MOESM1_ESM.xls-Supp_Table_9-Unnamed_15
Genes (27): RRH CNGA1 RPL9 KIAA0232 ARFIP1 KLF3 ARAP2 ANXA10 HNRNPDL NOCT ADH1B AIMP1 RASL11B RCHY1 SCARB2 PGCKA1 IL21 SMR3A ABCE1 PTPRG ADH1C ARHGEF38 RNF4 ADH6 CDS1 ABT1 APBB2

Column: 12864_2015_1450_MOESM1_ESM.xls-Supp_Table_11-Table_S11_Comparison_of_copy_number_data_and_expression_of_44_new_genes_implicated_in_UBC
Genes (39): LAMA4 SYNE2 LRP2 ERCC2 STAG2 TSC1 ATM ELF3 MYCBP2 ANK3 ZFHX3 BRAF NFE2L3 ESPL1 ANK2 RB1 TRAK1 NF1 KMT2A TRRAP KDM6A TRAK2 KALRN ARID1A EP300 FANCA ERBB3 PDZD2 PIK3R4 ERBB2 SYNE1 CHD5 PIK3CA CREBBP NCOR1 FGFR3 HRAS KRAS FAT4
